Paper: PMC11074859
Source: Rummagene, which extracts columns of genes from supplementary tables. Genes are given as human symbols even where the study used another organism, and not in the table's order.

Column: 8972022.f3.docx-0-Gene
Genes (11): CCND1 CCNG1 GAPDH HK1 HK2 ITGA3 ITGB1 LDHA MCL1 PODXL SFRP1
